Gene lists read by software from the paper's tables and supplementary files (Rummagene). Names were converted to human gene symbols, whatever the organism studied; row order is not kept.

Genes (28): AIM2 CASP1 CASP4 CASP5 CASP6 CASP8 CASP9 ELANE GSDMA GSDMB GSDMC GSDMD IL1B IL6 NLRC4 NLRP1 NLRP2 NLRP3 NLRP6 NLRP7 NOD1 NOD2 PLCG1 PRKACA PYCARD SCAF11 TIRAP TNF
Column: DataSheet3.xlsx-TableS4-Table-S4_Results_of_mutation_information_for_Pyroptosis-Related_Signatures_in_TNBC_patients; DataSheet3.xlsx-TableS4-Unnamed_47; DataSheet3.xlsx-TableS4-Unnamed_61; DataSheet3.xlsx-TableS4-Unnamed_63
Caption: Click here for additional data file

Genes (214): A2ML1 ADAMDEC1 AIM2 ALOX5AP APOBEC3G APOL1 APOL3 APOL6 AZGP1 BATF2 BCL2A1 BIRC3 BST2 C1QA C1QB C1QC C1S C3 CALHM6 CARD16 CASP1 CCL19 CCL2 CCL4 CCL5 CCL8 CCR1 CCR5 CCR7 CD163 CD2 CD27 CD37 CD3D CD3E CD4 CD48 CD5 CD52 CD53 CD74 CD79A CD86 CD8A CFB CHI3L2 CIITA CLEC7A CMPK2 CORO1A COTL1 CSF1 CSF1R CSF2RB CST7 CTSS CXCL10 CXCL11 CXCL13 CXCL9 CXCR3 CYBB CYP1B1 DDX60 DEPP1 ELAPOR1 EPSTI1 ETV7 EVI2B FCGR3A FDCSP FERMT3 FGL2 FOXA1 FPR3 FYB1 GABRP GBP1 GBP4 GBP5 GZMA GZMB GZMH GZMK HCLS1 HERC5 HFE HLA-A HLA-B HLA-DMA HLA-DMB HLA-DOA HLA-DOB HLA-DPA1 HLA-DPB1 HLA-DQA1 HLA-DQB1 HLA-DRA HLA-DRB1 HLA-DRB5 HLA-F HSH2D ICAM1 ID1 IDO1 IFI16 IFI27 IFI35 IFI44 IFI44L IFI6 IFIH1 IFIT1 IFIT2 IFIT3 IFITM1 IGF2BP2 IGLL5 IL10RA IL15RA IL2RB IL2RG IL32 IL4I1 IL7R IRF1 ISG15 ITGAL ITGB2 KLHDC7B KRT5 LAG3 LAMP3 LAPTM5 LGALS9 LILRB4 LTB LTF LY6D LYN MARCO MMP7 MMP9 MNDA MPEG1 MS4A1 MX1 MYB NCOR2 NKG7 NLRC5 NLRP2 NPNT NPY1R OAS1 OAS2 OAS3 OASL OR2I1 ORM1 ORM2 PARP14 PLEK PPP1R1B PRR36 PSMB8 PSMB9 PTPRC RAC2 RARRES1 RASSF4 RGS1 RSAD2 RTP4 S100A2 S100A8 S100A9 SAMD9 SAMD9L SAMHD1 SASH3 SCGB3A1 SECTM1 SELL SERPINA1 SIGLEC1 SLAMF6 SLAMF7 SLAMF8 SLC34A2 SNX20 SPDEF SPI1 SPIB SRGN STAT1 TAP1 TAP2 TCN1 TFAP2B TFF3 THEMIS2 TLR2 TNFAIP2 TNFRSF1B TNFSF13B TRIM22 TYMP UBD UBE2L6 VCAM1 WARS1 WAS XAF1
Column: DataSheet3.xlsx-TableS6-Table-S6_Differentially_expressed_genes_between_ClusterA_and_B_in_the_TNBC_patients; DataSheet3.xlsx-TableS8-Table-S8_Results_of_univariate_analysis_for_DEGs_between_ClusterA_and_B_in_TNBC_patients
Caption: Click here for additional data file

Genes (404): AAK1 ABCC9 ABHD11 ABHD15 ABL2 ACADM ADAMTS4 ADRM1 AGMAT AK3 AKAP13 AKAP5 ALCAM ANKRD11 ANKRD36 ANKRD36B AOPEP AP1G2 AP2B1 AP4S1 APEX1 APOBEC3A APOL1 AQP6 ARHGAP1 ARSA AS3MT ASTN2 ATCAY ATP1B3 ATP6V1A AXL BBIP1 BDP1 BHMT2 BLVRA BNIPL BRIP1 C15orf40 C17orf75 CA5B CAMK1D CCAR1 CCBE1 CCDC142 CCL22 CCL5 CCND1 CCR6 CD59 CD84 CDC27 CDKAL1 CFLAR CHRNB1 CHST6 CNNM3 COA1 COA8 COX6B2 CPM CPPED1 CPT1A CREG1 CRX CYB561D1 CYP1A2 CYP20A1 CYP4V2 DAND5 DBT DCAF7 DCUN1D1 DDX46 DEK DERL1 DESI1 DFFA DMC1 DNAL1 DUSP10 DYDC1 DYNC1LI2 EBP ECT2 EIF4EBP1 ELMOD1 EMP2 ENTPD4 EPCIP EPHA10 ERLEC1 ESYT2 EXOSC7 EXPH5 FAM217B FBLIM1 FBXL18 FBXL20 FBXO45 FBXO6 FCAR FGF5 FKBP14 FLCN FLVCR1 FOXK1 FXN GATAD1 GCLM GEMIN8 GFOD2 GGPS1 GJC1 GLS GLTP GNB4 GNE GNG4 GNL3L GPR155 GPR37L1 GREB1 GREP1 GSTM3 GTF2E1 GTF2H2C GTF2H3 H2AZ1 HAUS2 HAUS3 HIPK3 HOOK3 HPSE HYDIN ICA1L IDO1 IDS IFNLR1 IKZF3 IL17RD INIP INMT IRAK4 IRF1 IRGQ ITPR2 IVD KBTBD12 KCNA7 KCNE4 KCNN3 KIF18B KIF3A KIN KREMEN1 KXD1 L1TD1 L2HGDH LAIR1 LASP1NB LDHB LEPROT LIMS1 LMX1B LPCAT2 LPP LRRC27 LRRC57 LRRC58 LRTOMT LYRM7 LYZ MAB21L3 MANEAL MAP1LC3C MAPK13 MARVELD3 MAVS MBNL2 MBOAT1 MCFD2 MCM7 ME2 MEAF6 MESD METTL21A METTL2A MFAP5 MISO1 MKNK2 MMAB MMD2 MOG MREG MRO MRPS7 MTFMT MTMR9 MTRFR MTX3 MXRA7 MYO6 NDUFB5 NDUFS2 NDUFS6 NEK2 NEK8 NF2 NFE2L1 NFKBIB NFX1 NKTR NLRC3 NMNAT1 NMT2 NPHS1 NPIPA1 NR6A1 NRIP3 NT5DC3 NUDC NUGGC NUTF2 NWD1 NYAP2 ODAPH ODF2L OPA3 OPHN1 OR7D2 ORAI2 ORC4 ORC6 OSMR PABIR3 PACS2 PBRM1 PCDH11X PCDH11Y PCDHA9 PCMTD1 PDCD10 PDCD5 PDE4C PDE6A PDK3 PDLIM5 PDXK PEX13 PGAM5 PGCKA1 PGM2L1 PHACTR4 PIGX PIWIL2 PLA2G4E PLCXD1 PLEKHA5 PNMA2 PNPO PNPT1 POGLUT3 POLH POU5F1 PPIG PPIL6 PPP1R3B PPP2R5C PRR11 PRRC2C PRRG4 PSMC6 PSTPIP2 PTCHD4 PTK6 PXMP4 RAB21 RAB27A RAB3B RAB3GAP2 RBBP5 RBM34 RBM43 RBMS1 RBMS2 RIPPLY3 RNF125 RNF157 RNF2 RNF207 RNF222 RNF41 RPL18A RPL37 RPL7L1 RPS6KA3 RUNDC1 S100A11 S1PR2 SAR1B SCAI SCD5 SCN11A SEC14L4 SEC63 SGSM1 SGTB SHISA9 SHROOM1 SKA1 SLC25A15 SLC25A53 SLC28A2 SLC31A1 SLC35F1 SLC35F6 SLC36A2 SLC37A2 SLC4A8 SLC5A5 SLC6A4 SLC9A4 SMYD4 SPARC SPAST SPC25 SPIB SPN SPRED1 SQSTM1 SRPK2 STAC2 TADA2B TADA3 TAF8 TAPBP TATDN3 TBC1D24 TERF2 TIA1 TIGD1 TIPE1 TIPE3 TLCD2 TLCD5 TMEM212 TNFRSF9 TPMT TRAF3IP2 TRAF5 TRAPPC2 TRIM45 TRIM65 TRIM66 TRPM7 TSTD3P UBR5 UGGT1 UPK1B UQCRFS1 VHL VPS13C VPS45 VPS53 VSTM4 WASF2 WDR45B WDR55 XIAP XKR9 XPNPEP3 XPO1 XRCC5 ZBTB3 ZBTB8A ZC3H12D ZFP14 ZFR ZMAT3 ZNF264 ZNF280C ZNF347 ZNF471 ZNF490 ZNF526 ZNF527 ZNF562 ZNF677 ZNF681 ZNF714 ZNF716 ZNF738 ZNF793 ZNF805 ZNF850 ZSCAN12 ZSCAN22 ZSCAN29 ZSWIM1 ZSWIM7 ZXDC ZYG11B ZYX
Column: DataSheet3.xlsx-TableS15-Table-S15_Identification_of_marker-genes_for_clusters_in_scRNA-seq
Caption: Click here for additional data file

Genes (217): ACTR1A ADAM17 AEBP2 ANP32E AP1G1 APOL6 ARL6IP5 ATG12 ATP5PF ATP6V1C1 B4GALT1 BAG4 BCL10 BCL2A1 BIRC3 BRIX1 BRK1 C11orf58 C12orf57 C18orf32 C1orf56 C2orf68 C6orf62 CACUL1 CALR CAPZA1 CASP2 CASP6 CCAR1 CCL20 CD47 CDC5L CHML CIRSR CLEC7A CLK1 CNIH4 COX6A1 COX7C COXFA4 CRIPT CSRNP1 CTBP1 CTNNB1 CXADR CXCL2 DAAM1 DAD1 DAPP1 DDX1 DNAJC3 DNTTIP2 DPY19L4 EIF1AD EIF2S3 EIF4E2 ELF5 EPRS1 EXOSC8 EXPH5 FBLN1 FDCSP FLCN GGPS1 GMFB GNG10 GNL3 GNPTAB GOLGA4 GRHL1 GRHL2 GSN GSPT1 H3-3A H3-3B HMGCS1 HNRNPDL HNRNPH1 HSPE1 HYPK INIP INO80D INSR IQCK ITGB8 KCNJ2 KIAA1217 KTN1 LAMTOR5 LAP3 LARP4B LSM7 LTF LUC7L3 MARVELD3 MRPL32 MRPL42 MRPS18C MXD1 MYL12B NAA50 NDUFC2 NEIL2 NEMF NFE2L2 NFIB NHSL1 NMD3 NMT1 NOP58 NUDT9 OCIAD2 PADI2 PAFAH1B2 PCMTD1 PCNP PDCD10 PFDN5 PFN1 PHACTR2 PHC3 PHLDA1 PIK3C2A PPP1CB PPP1R9A PPP3CA PRPF39 PRPS2 PRRC1 PSIP1 PSMB4 PSMD6 PTEN PTPRS RAD21 RAD52 RAP1GDS1 RBM25 RBM34 RDH10 RIT1 RPL32 RPL35 RPL35A RPL7 RPLP1 RPP30 RPS10 RPS13 RPS15A RPS18 RPS24 RPS25 RPS27 RPS8 RREB1 RSL1D1 RTF2 S100A11 SAA1 SAMD12 SAR1A SAT1 SEC22B SET SH3BGRL SLC25A32 SLC35F2 SLC39A11 SLC41A2 SMARCC2 SMU1 SNRNP40 SNRPA1 SNX3 SOX11 SOX4 SPAG9 SRSF2 SRSF6 STAM2 STAT2 STRN3 SUCLG2 SUCO SUMO2 TAX1BP1 TBL1XR1 TCIM TFAP2C TLK1 TMEM209 TOP1 TRA2A TRAM1 TRIM35 TRPS1 TSG101 TSPYL1 TTC3 TVP23B TXN TXNDC12 U2SURP UBA52 UBA6 UBE2L3 UBE2V2 UCHL3 UPF2 USP15 WDR43 WTAP YAF2 YES1 YWHAE ZNF84
Column: DataSheet3.xlsx-TableS15-Unnamed_2
Caption: Click here for additional data file

Genes (375): AAK1 ACAP2 ACTB ADAR ADCY7 ADD3 AHNAK AKAP13 ALOX5AP ANKRD12 ANKRD36 ANKRD36B ANKRD44 ANXA1 AP1G2 APOBEC3D APOBEC3F APOL6 ARF6 ARHGDIA ARHGDIB ARL4C ARPC1B ARPC2 ARPC4 ATF7IP ATP2B1 ATP2B4 ATRX AUP1 B2M BCLAF1 BDP1 BHLHE40 BIRC6 BTG1 BTG2 BTN3A2 BUB3 C9orf78 CALM1 CAP1 CAPZB CASP1 CASP8 CCL5 CCNI CCNL1 CCNL2 CCR6 CCR7 CCSER2 CD2 CD44 CD53 CD55 CD69 CD74 CD84 CD96 CD99 CDC42SE2 CDK11A CFL1 CLEC2D CLK1 CNN2 CNOT6L COPG1 CORO1A CPNE1 CSDE1 CSRNP1 CTSA CTSC CTSS CXCR3 CXCR4 CYBC1 CYFIP2 DAZAP2 DDIT4 DDX17 DDX39A DDX3X DDX5 DDX60 DNAJB1 DNAJB14 DOCK2 DOCK8 DUSP1 DUSP2 EDEM1 EEF1A1 EEF1D EEF2 EIF1 EIF4A2 EIF4H ELF1 EML4 EMP3 ENTPD1 EP300 EPS15 ERAP2 EVI2A EVL EZR FLNA FNBP1 FOS FOXP1 FXYD5 FYB1 G3BP2 GALM GBP5 GCC2 GIMAP4 GNAI2 GPBP1 GPCPD1 GPR132 GPR183 GPR65 GSTK1 GTPBP1 HAUS3 HERC1 HLA-A HLA-B HLA-C HLA-DPA1 HLA-DPB1 HLA-E HLA-F HMGB2 HNRNPA1 HNRNPC HP1BP3 HSH2D HSPA8 ICOS IDS IFI16 IFITM1 IKZF3 IL10RA IL16 IL2RG IL32 IL6R IL7R ILF3 INPP4A IQGAP1 IQGAP2 IRF1 IRF2 IRF7 IRF9 ISCU ISG15 ITK ITM2A ITM2B ITM2C ITPR3 IVNS1ABP JAK1 JMJD1C JMJD6 JOSD1 JUNB KLF6 KMT2E LAPTM5 LAT LCK LCP1 LNPEP LRRFIP1 LTB LYST MACF1 MAN2A1 MAPRE2 MAST3 MATR3 MCL1 MED15 MGAT4A MLLT6 MON2 MVP MX1 MX2 MYADM MYH9 MYL12A N4BP2L2 NCOR1 NFKBIA NFKBIZ NHERF1 NKG7 NKTR NLRC3 NMT2 NPIPB3 NPIPB5 NPM1 NR3C1 NR4A2 NUCLEOLIN OASL OAZ1 OGA OGT OSTF1 OXNAD1 P2RX7 PABPC1 PAG1 PARP14 PARP9 PDE4B PDE4D PDE7A PFKFB3 PHC3 PIK3IP1 PIM2 PIP4K2A PLEKHM3 PLXDC1 POLR2A PPIL2 PPP1R15A PPP1R2 PRDM1 PRKX PRPF38B PRPF8 PSME1 PTGER4 PTPN2 PTPN7 PTPRC PTPRCAP RABGAP1L RANBP2 RBCK1 RBL2 RESF1 RGS1 RGS2 RHOF RNF138 RNF213 RPL10 RPL13 RPL13A RPL19 RPL21 RPL23A RPL29 RPL3 RPL4 RPL9 RPS14 RPS3 RPSA S1PR1 SASH3 SC5D SEL1L3 SELL SEMA4D SERINC1 SERPINB9 SETD2 SETX SF3B1 SH2D2A SH3BGRL3 SH3KBP1 SHISA5 SKP1 SLAMF7 SLC2A3 SLC38A1 SLC7A6 SLFN5 SMG1 SMIM12 SOAT1 SOCS4 SORL1 SP100 SPN SPOCK2 SRGN SRRM2 SRSF2 ST6GAL1 ST8SIA4 STAT1 STAT4 STK10 STK17B STK4 STX16 SYNE2 SYNRG TAGAP TAGLN2 TAPBP TARDBP TBCC TENT5C TEP1 TMBIM6 TMC6 TMEM131L TMSB4X TNFAIP3 TNFRSF1B TNFRSF9 TNRC6B TPM3 TPR TPT1 TRAF5 TRANK1 TRPM7 TSC22D3 TSPAN14 TSPYL2 TSR2 TTC14 TTN TUBA4A TUT4 TXNIP UBB UBC UBE2L6 UBOX5 UBR1 UCP2 USP11 USP15 USP3 UTRN VAMP2 VIM VOPP1 VPS13B VPS13C WDR1 XAF1 XRN1 YPEL5 YTHDC1 YWHAZ ZC3HAV1 ZFC3H1 ZFP36 ZNF276 ZNF331 ZNF394 ZNF655
Column: DataSheet3.xlsx-TableS15-Unnamed_4
Caption: Click here for additional data file

Genes (946): AARS1 AATF ABCF1 ABCF2 ABI2 ABLIM1 ABT1 ACAA2 ACAT2 ACLY ACO2 ACP1 ACSL3 ACTG1 ACTG2 ACTL6A ACTN4 ADAM9 ADAR ADI1 ADIPOR1 AFG3L2 AGO1 AIF1L AKIRIN1 AKT3 ALAS1 ALDH1A3 ALDH6A1 ALDH9A1 ALDOA ALG3 ALKBH2 AMD1 AMMECR1L AMN1 ANK3 ANKRD27 ANKRD54 AP4B1 APLP2 APMAP APP ARCN1 ARF1 ARFGAP1 ARFGEF2 ARID4B ARK2N ARL3 ARL6IP1 ARMCX3 ARRDC3 ATF3 ATF6 ATF7IP ATL2 ATP1A1 ATP2C1 ATP5F1A ATP5F1B ATP5MC2 ATP5PB ATXN7L3B AZIN1 BAG5 BBX BCL11A BCLAF1 BLTP2 BNIP3L BRD10 BRD3 BRMS1 BSDC1 BTG3 BTN2A1 BYSL C18orf32 C1orf198 C2CD5 C2orf68 C6orf89 C8orf33 CA3 CACYBP CADM1 CALM2 CALU CAND1 CANX CAPN2 CAPRIN1 CASC3 CAST CAT CBX5 CCDC50 CCDC91 CCN1 CCN2 CCND1 CCNI CCNL1 CCT2 CCT3 CCT4 CCT5 CCT7 CCT8 CD164 CD24 CD46 CD9 CDC42EP4 CDC50A CDC5L CDH1 CDK5RAP3 CDKAL1 CEBPG CEP57 CERS2 CERS5 CHD4 CHD6 CHI3L1 CHI3L2 CHMP1B CHMP3 CLDN3 CLDN4 CLDN7 CLIC1 CLIC4 CLINT1 CLTC CLU CMAS CMTM7 CNN3 CNOT1 CNOT7 COG2 COMT COPA COPB2 COPG1 COPS5 CORO1C COX7A2L CPD CPNE1 CPSF3 CRABP1 CREBZF CRISPLD1 CRYAB CSDE1 CSNK1A1 CSNK2A1 CSRP1 CTNND1 CUL4A CUTA CX3CL1 CYB561 CYFIP1 DAP DAP3 DAPK3 DARS1 DAXX DBI DBR1 DCAF12 DCTN1 DDAH1 DDAH2 DDB1 DDX1 DDX10 DDX18 DDX21 DDX23 DDX47 DDX5 DDX52 DEDD DEGS1 DEPP1 DERA DHCR7 DHTKD1 DHX40 DIDO1 DIMT1 DIXDC1 DKC1 DNAJA1 DNAJB1 DNAJB6 DNASE2 DOCK1 DPYSL3 DSC2 DSG2 DSP DSTN DTD1 DTNB DUSP16 DUSP3 DYNC1I2 DYNC1LI1 DYNC2I2 DYNC2LI1 E2F6 EDN1 EEF1A1 EEF1G EFHC1 EFNA1 EFNA5 EHF EIF2A EIF2B4 EIF2S2 EIF3A EIF3C EIF3D EIF3E EIF3I EIF3L EIF4A1 EIF4A2 EIF4B EIF4G1 EIF4G2 EIF4H ELAPOR1 ELF3 ELF5 ELP2 EML4 EMP1 ENO1 ENSA EPCAM EPRS1 EPS8 ERAL1 ERBB3 ERGIC2 ERGIC3 ERRFI1 ESF1 ETNK1 ETV6 EWSR1 EXOC1 EXOSC5 EXPH5 EYA3 EZR F11R FAM13A FAM222B FARSA FARSB FASTKD4 FAT1 FBXO34 FDFT1 FDPS FERRY3 FGFR1OP2 FH FHL2 FIG4 FIP1L1 FKBP1A FLNB FNBP1L FRS2 FTH1 FTSJ3 FZD6 GABARAPL1 GABRP GALNT7 GANAB GAPDH GATAD2B GDE1 GGNBP2 GHITM GLO1 GLYATL2 GMPS GNAI3 GNAS GNL2 GNL3 GNPAT GNS GOLGB1 GOLT1B GORASP2 GOT1 GOT2 GPAA1 GPBP1 GPM6B GPR107 GPR108 GPR161 GRHL1 GSTA4 GTF2I GTF3C3 GTF3C5 GUCY1A1 H1-0 H2BC21 HADHB HAX1 HBP1 HBS1L HDAC2 HDDC2 HDLBP HEBP1 HERPUD1 HGS HINT3 HIP1R HMGB2 HMGCR HNRNPA1 HNRNPH3 HNRNPK HNRNPM HNRNPR HSBP1 HSP90AA1 HSP90AB1 HSPA14 HSPA1B HSPA5 HSPA9 HSPBP1 HSPD1 HTATSF1 IARS1 IDH3B IER2 IFNGR1 IFRD1 IFRD2 IFT80 IL17RD ILF2 ILF3 IMPACT ING4 INSIG1 INSR INTS7 IP6K2 IQGAP1 IRF2BP2 ITFG1 ITGA6 ITPR2 IVNS1ABP IWS1 JMJD1C JUP KANSL2 KAT7 KBTBD6 KCTD10 KDM3A KDM5A KDM5B KDSR KIF1B KIF22 KIF5B KIFAP3 KIT KLF6 KLHL9 KMT2C KPNA1 KPNA2 KRT15 KRT16 KRT18 KRT19 KRT23 KRT6B KRT7 KRT8 KRT81 LAMC2 LAMP2 LANCL1 LCOR LDHB LDLR LITAF LMAN1 LMNA LMTK2 LNX1 LPIN1 LRATD1 LRP6 LRPPRC LRRC41 LSG1 LSM12 LSM14A LTAP1 LYRM1 M6PR MACROH2A2 MAD2L1BP MAFF MAGED1 MAGED2 MANBAL MAP1B MAP2K3 MAPRE1 MAPRE2 MARCKSL1 MAT2A MATR3 MBTPS1 MCCC1 MCM4 MDH2 MEA1 MED17 MED21 MED23 METTL14 MGME1 MGP MGST1 MIMS1 MKLN1 MLF1 MLF2 MMADHC MMP7 MPDZ MPZL1 MRFAP1 MRPL14 MRPL24 MRPL3 MRPL36 MRPL42 MRPL45 MRPL51 MRPS16 MRPS35 MRTFA MSH6 MSMO1 MTF2 MTIF2 MUC16 MYC MYO6 NACA NAPG NARS1 NCBP2 NCKAP1 NCOA4 NCOA7 NCSTN NDEL1 NDRG2 NDST1 NDUFA10 NDUFA9 NDUFS2 NDUFV1 NECAP1 NEDD9 NELFCD NELFE NET1 NFIB NFX1 NFYA NHERF1 NIPA2 NIPAL3 NKAPD1 NLN NME1 NOL12 NOLC1 NONO NOP16 NOP2 NR1H2 NR4A1 NRBP1 NSF NSMCE4A NSUN2 NT5C2 NTRK2 NUCLEOLIN NUDT21 NUFIP2 NUMA1 NUP153 NUP155 NUP88 NUP93 NXF1 OAT OCLN OFD1 OPA1 ORC2 ORC3 OS9 OSBPL1A OSBPL9 OSER1 OXCT1 P4HA1 PABPC1 PACC1 PACSIN2 PADI2 PAICS PAIP1 PALLD PAPOLA PAPSS1 PARP1 PARP2 PCBP1 PCGF3 PCNA PDCD4 PDCD6 PDE4B PDIA6 PDK3 PDP1 PDS5A PDXDC1 PEBP1 PEF1 PEG3 PERP PFKP PGM2 PGM3 PHF3 PIAS3 PIGC PIGR PITRM1 PKP2 PLEKHM3 PLK2 PLOD1 PLRG1 PLS3 PMF1 PMM2 PMPCA PNRC2 POLD2 POLDIP2 POLE3 POLR1B POLR1C POLR2A POLR2B PPL PPME1 PPP1R12B PPP2CA PPP2R1A PPP4R1 PPP5C PRDX6 PRKAA1 PRKAB1 PRKAR1A PROM1 PRPF3 PRPF31 PRPF38A PRPF6 PRPF8 PRR4 PRRC1 PRSS8 PSEN1 PSMB1 PSMB7 PSMD1 PSMD2 PSME3 PTDSS1 PTK2 PTK7 PTP4A1 PTPN11 PTPRF PTPRK PUF60 PUM1 PXDN PYGB QSOX1 RAB10 RAB11FIP4 RAB14 RAB3D RAB5C RAB6A RABGAP1L RABIF RAF1 RALY RAPGEF2 RASSF8 RBBP4 RBFOX2 RBM17 RBM18 RBM39 RBM47 RBMX RBMXL1 RCAN1 RCN1 RGS2 RHEB RHNO1 RIOK1 RIOK3 RIPK2 RMND5A RNF138 RNF24 RNF38 RNMT RO60 RPA1 RPL10 RPL10A RPL12 RPL13 RPL17 RPL18 RPL19 RPL23 RPL23A RPL26 RPL29 RPL3 RPL34 RPL39 RPL5 RPL6 RPL7 RPL7A RPL8 RPL9 RPLP0 RPN1 RPN2 RPS14 RPS18 RPS19 RPS27 RPS27A RPS3 RPS3A RPS4X RPS5 RPS6 RPS7 RPS9 RRAGA RRN3 RSL1D1 RSL24D1 RSPRY1 RSU1 RTKN RTN3 RTN4IP1 SAFB SBNO1 SCAMP3 SCAND1 SCYL1 SDC4 SDE2 SDF2 SDHA SDHC SEC23B SEC31A SEC61A1 SEH1L SENP6 SERBP1 SERINC1 SERPINB5 SERPINB8 SET SF3B1 SF3B3 SFRP1 SGPL1 SINHCAF SIRT2 SLBP SLC12A2 SLC25A36 SLC25A44 SLC2A1 SLC30A9 SLC37A3 SLC39A1 SLC39A6 SLC3A2 SLC44A2 SLC5A6 SLC6A14 SLPI SLU7 SMARCA5 SMARCE1 SMC3 SMDT1 SMG7 SMN1 SNAP47 SNAPC3 SNRNP200 SNRPB SNX17 SNX27 SOCS6 SORL1 SPICE1 SPINT2 SPTAN1 SPTBN1 SQLE SRP9 SRPK1 SRSF1 SSR2 ST13 STAMBP STAT3 STAU1 STIP1 STK38L STMN1 STRAP STT3A STX3 STXBP3 SUCO SUN1 SYNCRIP SYNGR2 TACSTD2 TAF7 TAGLN2 TARDBP TARS1 TARS2 TBC1D14 TBCC TBL2 TCEAL8 TCERG1 TCP1 TECR TEFM TES TFCP2L1 TFG TFRC TGOLN2 THOC3 THOC6 TLR5 TM4SF1 TM7SF3 TMED2 TMED9 TMEM123 TMEM128 TMEM131L TMEM14A TMEM18 TMEM184C TMEM205 TMEM230 TMEM87A TMEM9 TMEM97 TMF1 TNFAIP1 TNFRSF12A TNFRSF21 TNFSF10 TNRC6A TOMM20 TOPORS TOR1AIP1 TPD52L1 TPI1 TPM3 TPM4 TRAP1 TRAPPC3 TRIB1 TRIM2 TRIP6 TRO TSC1 TSC22D1 TSN TSPAN6 TSPYL4 TSR1 TSTD2 TTC13 TTC17 TUBA1A TUBA1C TUBB TUFM TUFT1 TUG1 TULP4 TXNDC9 TXNRD1 UBA1 UBAP1 UBAP2L UBE2D3 UBQLN2 UCK2 UHMK1 UROD USP10 USP22 USP39 UTP25 VAMP8 VAPA VAPB VAT1 VCP VDAC2 VDAC3 VEZF1 VGLL4 VPS35 VPS4B VPS52 VTA1 VTCN1 WASF1 WBP11 WDR1 WDR3 WDR43 WDR45B WDR75 WEE1 WWTR1 XPOT XRCC6 YARS1 YARS2 YES1 YIPF2 YIPF3 YTHDF2 YWHAB YWHAQ YWHAZ YY1AP1 ZBTB33 ZBTB35 ZBTB43 ZC3H14 ZCRB1 ZFAND5 ZFR ZKSCAN8 ZNF135 ZNF140 ZNF146 ZNF148 ZNF165 ZNF207 ZNF24 ZNF260 ZNF266 ZNF267 ZNF274 ZNF28 ZNF292 ZNF384 ZNF468 ZNF586 ZNF622 ZNF644 ZNF652 ZNF675 ZNF692 ZNF766 ZNF776 ZNF83 ZNF84 ZNF875 ZNF880 ZZZ3
Column: DataSheet3.xlsx-TableS15-Unnamed_6
Caption: Click here for additional data file

Genes (836): AAR2 ABCF2 ABHD11 ACADS ACLY ACO2 ACP2 ACSL3 ACTN1 ACTR10 ADAM10 ADAM9 ADIPOR1 ADK AFG3L2 AGR2 AGR3 AHCY AIG1 AK2 AK4 AKIRIN1 ALAS1 ALCAM ALDH2 ALDH6A1 ALDH9A1 ALDOA ALG12 ALG3 ALG5 ALG8 ALKBH3 ALKBH5 ANKEF1 ANKRD12 ANKRD13C ANKRD30A ANO10 ANXA2 ANXA7 AP1G2 AP1M2 AP2B1 AP2M1 AP3S2 APEX1 APH1A APLP2 APMAP AQR ARCN1 AREG ARF1 ARF4 ARFGAP2 ARFGEF2 ARL1 ARL3 ARL6IP1 ARLN ARMCX3 ARPC1A ASAH1 ASPH ATF3 ATF6 ATF7 ATIC ATP1A1 ATP5F1A ATP5F1B ATP5MC2 ATP5MC3 ATP5PB ATP5PO ATP6AP1 ATP6AP2 ATP6V0D1 ATP6V1A ATXN7L3B AUP1 AVL9 AZGP1 AZIN1 BAG5 BCAP31 BCKDK BECN1 BHLHE40 BLVRA BNIP3L BRAT1 BRK1 BRMS1 BSDC1 BST2 BTF3 BTG2 BUB3 BUD31 BZW1 C14orf119 C18orf32 C1GALT1C1 C1QBP C4A C4B CALM2 CANX CAPG CAPRIN1 CCDC25 CCDC47 CCNL2 CCT2 CCT3 CCT4 CCT6A CD164 CD46 CD59 CDC23 CDC42 CDH1 CDK10 CDK16 CDKN1A CELSR2 CERS2 CFB CFL1 CHCHD2 CHD6 CHLSN CHMP3 CLASP2 CLDN3 CLDN4 CLDN7 CLIC1 CMTM6 CNN3 CNOT8 COG2 COMMD5 COMMD7 COMT COPA COPB2 COPG1 COPS2 COX4I1 COX6C COX7A2L CPNE1 CREB3 CRIP2 CRKL CSDE1 CSNK1A1 CSNK1D CST3 CTBP2 CTNND1 CTTN CUTA CYB561 CYFIP1 CYSTM1 DAD1 DAP DAPK3 DAXX DAZAP2 DBI DCAF12 DCTPP1 DDAH1 DDB1 DDX23 DDX41 DDX56 DGCR6 DHCR24 DHCR7 DHX32 DIO2 DIXDC1 DNTTIP2 DSP DSTN DTYMK DUSP10 DUSP3 DYNC1I2 DYNC2I2 EAPP ECE1 ECH1 ECHS1 EEF1B2 EEF1G EEF2 EFNA1 EHF EID1 EIF1AD EIF2AK4 EIF2B4 EIF3A EIF3C EIF3D EIF3I EIF3L EIF4A1 EIF4EBP2 EIF4G1 EIF4G2 EIF4H EIF5 ELAPOR1 ELF3 ELOVL5 ELP2 EMC3 EMP2 ENPP1 ENSA EPAS1 EPCAM ERBB3 ERGIC3 ERLIN1 ERRFI1 EVL EWSR1 EXOSC5 EZR F11R FAM219B FAM3B FARP1 FARSA FARSB FASTKD4 FASTKD5 FBXO7 FDFT1 FHL2 FKBP1A FKBP5 FLNB FLOT1 FMN1 FNBP1L FRS2 FUCA2 FXYD3 GABARAP GALNT11 GALNT7 GATD3 GBP2 GBP3 GCC2 GDE1 GET1 GHITM GLO1 GLUL GMFB GMPR2 GNAI3 GNG12 GNL3 GOLGA8B GOLGB1 GORASP2 GOSR2 GOT1 GOT2 GPAA1 GPD2 GPR108 GREB1 GRSF1 GSPT1 GSTA4 GSTK1 GSTM3 GSTP1 GTF2F1 GTF2I GUK1 GUSB H1-0 H2AC6 H2BC21 HADHA HADHB HAT1 HBP1 HDAC1 HDAC8 HDLBP HERPUD1 HIBADH HIBCH HIGD2A HIPK2 HK1 HMGCR HMGN1 HMOX2 HNRNPC HNRNPF HNRNPH2 HNRNPK HNRNPM HNRNPR HPGD HSBP1 HSDL1 HSP90AA1 HSPA5 HSPA9 HSPB1 HSPBP1 HSPH1 IARS1 IDH1 IDH2 IER2 IFITM1 IFNGR2 IFRD2 IFT46 IGBP1 IGFBP4 IL6ST IMMP2L IMMT IMPACT INTS10 IP6K2 ISCA1 ITFG1 JMJD1C JUP KDELR2 KDM5B KIAA0040 KIAA0319L KIF22 KIF5B KLF10 KLF6 KLHDC2 KLHL9 KRT18 KRT19 KRT7 KRT8 KTN1 LAMA3 LAMB2 LCOR LDHA LDLR LGALS3 LGALS8 LMAN2 LMAN2L LMNA LNX1 LPIN3 LRG1 LRP2 LRRC41 LRRFIP1 LSM4 LTAP1 LTN1 LYPLA1 LYRM1 MAFF MAGED1 MAGED2 MAL2 MAN2C1 MANBAL MAPK13 MARCKSL1 MAT2A MBTPS1 MCCC1 MCFD2 MDH2 MED8 MFN1 MFN2 MGP MIDEAS MIF MKKS MKRN1 MLEC MMAB MMADHC MOAP1 MORF4L2 MPHOSPH6 MPP7 MPST MRFAP1 MRPL20 MRPL24 MRPL28 MRPL3 MRPL36 MRPL42 MRPL45 MRPL49 MRPS16 MRPS26 MRPS35 MSMO1 MTCH2 MTG1 MTIF2 MUCL1 MVP MYBPC1 MYL12B MYL6 MYO1B MYO6 N4BP2L2 NAA20 NACA NAMPT NAPG NARS1 NBN NCBP2 NCOA4 NDST1 NDUFA10 NDUFB10 NDUFC2 NDUFS8 NDUFV1 NELFCD NFIA NGRN NHERF1 NNMT NONO NOP56 NOTCH2 NR1H2 NR4A1 NSMCE4A NSUN5 NUBP2 NUCLEOLIN NUDCD3 NUMA1 NUP98 OAZ1 OFD1 OGT OLA1 OS9 OSBPL1A OSER1 OST4 OTUB1 P4HB PA2G4 PACSIN2 PAF1 PARK7 PARP2 PARP9 PBDC1 PCGF3 PCM1 PCYOX1 PDCD4 PDCD6 PDHA1 PDIA3 PDIA4 PDK3 PDK4 PDLIM1 PDRG1 PDXDC1 PEBP1 PEF1 PFKL PGM2 PGRMC1 PHYH PIAS3 PIGA PIGT PIK3R3 PIP PIP4K2C PKM PKP3 PLAT PLIN3 PLK2 PMF1 PMM2 PMPCA PNPLA8 PNRC2 POLD2 POLDIP2 POLE3 POLR2G POLR3E PON2 POP4 PPA1 PPIA PPIB PPIF PPIL2 PPME1 PPOX PPP1CA PPP1R2 PPP2CA PPP2R1A PPP2R2A PPP6C PPT1 PRDX1 PRDX2 PRDX3 PRKAA1 PRKAB1 PRKAG1 PRLR PRPF6 PRR15L PRSS23 PSD3 PSEN1 PSMA4 PSMB1 PSMB5 PSMB7 PSMC1 PSMC2 PSMD1 PSMD10 PSMD2 PSMD5 PSMD6 PSMD9 PSME1 PSME3 PSMF1 PTHLH PTP4A2 PTPRF QSOX1 RAB10 RAB11A RAB11FIP4 RAB14 RAB18 RAB31 RAB3D RAB5C RBBP4 RBBP7 RBM18 RBM23 RBM3 RBM47 RBMX RDH11 REEP5 RELL1 RER1 RHBDD2 RHOBTB3 RND1 RNF10 RNF39 RNH1 RPL10 RPL10A RPL13A RPL15 RPL18 RPL29 RPL3 RPL4 RPL5 RPL6 RPL7A RPL8 RPLP0 RPLP1 RPN1 RPN2 RPS13 RPS14 RPS15 RPS23 RPS4X RPS5 RPS9 RRN3 RSPRY1 RTF2 RTKN RTN3 RTRAF S100A16 SAE1 SAP30BP SAR1A SAR1B SC5D SCAND1 SCARB2 SCCPDH SCIN SDC4 SDHA SDHB SDHC SEC23B SEC61A1 SEC61B SEH1L SELENBP1 SERF2 SERP1 SERPINA1 SERPINA3 SGK3 SGTA SH3BGRL SHC1 SIAE SKP1 SLC11A2 SLC25A3 SLC25A39 SLC25A44 SLC25A5 SLC26A3 SLC2A1 SLC30A9 SLC38A1 SLC38A2 SLC39A1 SLC39A6 SLC40A1 SLC4A7 SLTM SLU7 SMDT1 SMIM12 SMIM19 SMIM7 SMS SNRPB SNRPE SNW1 SNX1 SNX17 SORD SPICE1 SPINT2 SPOPL SPPL2A SPTLC2 SRA1 SRI SRP14 SRSF1 SSBP1 STAT3 STAU1 STC2 STEAP4 STOM STYXL1 SUB1 SUCLG2 SULF1 SUMF2 SURF4 SUSD3 SYAP1 SYNGR2 SYPL1 SYTL2 TACSTD2 TAF9B TAGLN2 TARDBP TARS1 TAX1BP1 TBC1D9 TBL2 TBX3 TCEAL4 TCEAL8 TCIM TECR TENT2 TGM2 THEM6 THOC3 TJP1 TM4SF1 TM9SF2 TMBIM4 TMBIM6 TMED10 TMED2 TMED9 TMEM101 TMEM165 TMEM179B TMEM205 TMEM208 TMEM230 TMEM59 TMEM60 TMEM87A TMEM9 TMF1 TNFAIP1 TNFRSF12A TOMM34 TPD52 TPD52L1 TPM1 TRA2B TRAP1 TRAPPC3 TRIP11 TRMT112 TSC1 TSC22D1 TSG101 TSN TSPAN13 TSPAN3 TSPAN6 TSPYL2 TTC17 TUBB4B TUBG1 TUBGCP2 TUFM TWF1 TXNDC12 TXNDC9 UBA1 UBB UBC UBE2D3 UBE2G1 UBE2L3 UBE2N UBE2V1 UBE3B UBIAD1 UBL4A UBQLN2 UCP2 UGDH UNC45A UQCRC1 UROD USP22 USP39 USP8 VAPA VAV3 VCP VDAC1 VDAC2 VDAC3 VPS28 VPS35 VPS35L VPS52 VRK3 VTCN1 WARS1 WDR13 WDR75 WDR83OS WEE1 WWP1 XBP1 XRCC6 YARS1 YIF1A YTHDF2 YWHAB ZC3H12A ZC3H14 ZCCHC17 ZCRB1 ZDHHC9 ZFAND5 ZFAND6 ZFP36L1 ZMPSTE24 ZNF107 ZNF165 ZNF24 ZNF28 ZNF429 ZNF468 ZNF652 ZNF91 ZNHIT1 ZZZ3
Column: DataSheet3.xlsx-TableS15-Unnamed_8
Caption: Click here for additional data file

Genes (349): A2M ABCA1 ACTA2 ACTN1 ACTR10 ADAMTS1 ADAMTS2 ADD3 ADH1B AEBP1 ANKRD10 ANTXR1 ANXA2 ANXA5 AP2M1 APOD ARHGAP1 ARID5B ARL1 ARL6IP5 ARLN ARRDC3 ASPH ASPN ATP2B4 ATP6AP2 AXL BGN BHLHE40 BNIP3L C12orf57 C14orf132 C1R C1S C3 C4A C4B CALCOCO2 CALD1 CALU CAMK2D CAT CAV1 CCDC80 CCN1 CCN2 CCNL1 CCNL2 CD164 CD248 CD81 CD99 CDH11 CDH6 CDKN1A CFD CFDP1 CFH CHURC1 CLIC4 CMTM3 CNN2 CNN3 COL12A1 COL15A1 COL1A1 COL1A2 COL3A1 COL4A1 COL4A2 COL6A1 COL6A3 COPS2 CPXM1 CRISPLD2 CRTAP CST3 CTDSP2 CTSA CTSB CTSK CTTN CXCL12 CYB5R3 CYP1B1 CYSTM1 DCN DDAH2 DDIT4 DENND2B DEPP1 DHRS3 DKK3 DLC1 DOCK1 DPP7 DPYSL2 DPYSL3 DUSP1 DYNC2I1 EEF2 EFEMP1 EFEMP2 EGR1 EGR2 EID1 EIF1 EIF4H EMP3 ENPP2 ENTPD1 EPAS1 EPS8 ERAP2 ERRFI1 ESD EXT2 F2R FAP FAS FBLN1 FCGRT FERMT2 FGF7 FGFR1 FKBP7 FKBP9 FLNA FN1 FOS FOXO3 FOXP1 FSTL1 FUCA2 FZD4 GABARAP GADD45B GBE1 GBP2 GEM GLG1 GNG12 GPNMB GPX3 GSN HDLBP HEG1 HEXB HNRNPA1 ID3 IDH3A IER2 IFI16 IFI27 IFITM1 IFITM3 IFNGR1 IFNGR2 IGF1 IGFBP3 IGFBP4 IGFBP7 IL6ST ILK INHBA ITGAV ITGB1 ITM2A ITM2B ITM2C JUNB KCTD10 KDELR2 KDELR3 KLF10 KLF7 LAMB2 LAPTM4A LDB2 LDHA LEPR LEPROT LGALS1 LGALS3 LGALS3BP LGMN LMAN2 LMCD1 LMNA LTBP4 LUM MAGED2 MANBAL MAP1B MFAP4 MFAP5 MMP2 MPZL1 MSRB3 MVP MX2 MXRA5 MYADM MYL6 MYLK NFIA NFKBIA NID1 NNMT NOTCH2 NPC2 NPTN NR3C1 NR4A1 NRP1 NUCB1 OGN OS9 OSMR P4HA1 P4HB PALLD PALM2AKAP2 PARK7 PDGFRA PDK4 PDLIM2 PDLIM7 PDPN PDS5B PFDN5 PGK1 PHLDB1 PIGT PJA2 PLAT PLOD1 PLOD2 PLS3 PLXDC1 PLXDC2 PODN POSTN PPIB PRCP PRDM1 PRKAR1A PRNP PRSS23 PSAP PSMC3 PTEN PTK7 PTPRS PTTG1IP PXDN RAB31 RAB34 RARRES2 RBFOX2 RCN1 RECK RGS16 RND3 RNH1 RORA RPL10 RPL19 RPL21 RPS23 RRBP1 RUFY3 S100A6 S1PR2 SAMD8 SEC23A SEC31A SERINC1 SERPINE2 SERPINF1 SERPING1 SERTAD1 SFRP2 SFRP4 SGCB SH3KBP1 SHC1 SLC20A1 SLC2A3 SLC38A2 SLC39A1 SLC44A1 SMIM7 SPAG9 SPARC SPARCL1 SPART SPOCK1 SPTAN1 SRPX ST13 STAT2 STEAP2 STOM SULF1 SURF4 TAGLN TCEAL8 TCF4 TENT5A TFPI TGFBI THBS1 THBS2 THY1 TIMP1 TIMP3 TK2 TMBIM4 TMED9 TMEM43 TMEM59 TMEM98 TNC TNFAIP6 TPM1 TPM4 TPP1 TRO TSC1 TSPAN3 TSPYL2 TUBA1B TUBB TUBB6 TXNIP UACA UBB UROD USP11 VAT1 VCAN VIM VMP1 WBP1L WSB1 WWTR1 ZFP36 ZFP36L1
Column: DataSheet3.xlsx-TableS15-Unnamed_10
Caption: Click here for additional data file

Paper: PMC8978671 (part 1 of 2)
